Paper: PMC10818160
Gene lists read by software from the paper's tables and supplementary files (Rummagene). Names were converted to human gene symbols, whatever the organism studied; row order is not kept.

Column: main.nxml-Table_1-Gene
Genes (15): WNK2 PTEN TP53INP1 DACH1 EI24 PDCD4 BCL2 PBLD SCUBE2 HMGA2 NEDD4 ZFP36 KLF4 PFKFB3 SOCS3

Column: main.nxml-Table_2-Gene
Genes (63): GLI1 ZEB2 PFN2 AIFM2 FASN FABP7 BARD1 SIRT4 IGF1 IGF2BP3 TFAP2C TFF1 FOXM1 SP1 CXCL10 SIX2 HNRNPC E2F6 SRSF6 HIF1A FOXP4 E2F3 TRIM14 STAT3 BRD4 TRAF6 ETS1 SKA1 YAP1 SLC1A5 TCF7L2 SHMT2 HK2 HOXA1 ADAM9 CBX8 ZEB1 CFL2 CDK1 CDK8 CDCA3 E2F2 PFKFB3 CCND1 PTEN HMGA2 HMGB1 UPK1A USP4 FGFR1 FOXC1 ARHGAP1 KDM7A DNMT3A CHD4 ERC1 SENP1 DUSP7 CBX4 FGFR3 SKA2 STAT1 COL5A1
